Paper: PMC9478359 (part 2 of 3)
Gene lists read by software from the paper's tables and supplementary files (Rummagene). Names were converted to human gene symbols, whatever the organism studied; row order is not kept.

Column: mmc8.xlsx-Supplementary_Table_9b-Unnamed_7
Caption: Supplementary data 8
Genes (2337): ZSCAN18 PPFIA3 PEX10 ZNF35 WDFY3 ABCA5 CLASRP ATP6V0A1 MTHFSD RBM26 ARL13B SOD1 SYNRG SNX22 NSG1 C4orf36 ORC3 ADAM22 WBP2NL PRCD DUSP8 IDNK TOB2 SBF2 TTC19 EPHA6 DHX29 ZNF302 TMEM234 PLCE1 KCNAB3 KLHL35 ABCC12 FOCAD NAP1L5 ZNRF3 TMEM63B ZNF226 BAP1 CMTM5 LRRC28 PCDH8 NAA60 ATP2B2 PRNP THBS4 USP54 GGA3 CCDC127 COBL LRRC4B GLIS3 GFAP PPP4R2 SLCO1A2 KIF5A TEX2 CRBN MTREX MARK2 THRA MDH1 MDGA1 FBXL5 DLEC1 IP6K2 HPCA DICER1 TET3 SPIN1 PHF2 ZFYVE16 ZKSCAN7 IQSEC3 CIAO3 KNOP1 OSBPL1A RPAIN VWA5B1 CHN2 TMTC1 GPR146 LRRIQ1 VAMP2 CLIP4 EPN2 PPFIA2 UQCC1 LMBR1L NPTN GPLD1 CBARP RTN1 DOC2B ZNF546 FRMD5 ABR BCL2L13 FBXL18 ZNF358 MAST3 UBALD1 LCAT ZNF582 KAT2B ZNF835 TTC7B SRRM3 UNC13A CDYL2 PPM1A MAP3K7 RGS9 TMEM17 C19orf73 AJAP1 TSC22D1 LMTK1 PALM KIF13B TBCB ACBD7 ANKRD23 CIRBP CCDC13 CASKIN1 CBX6 NKIRAS1 PEX26 MTMR6 TSTD3P RBFOX2 MRPS17 CAMTA2 HSPH1 KCNA5 R3HDM2 CCDC6 SPEM1 POMT2 DNAJC24 GBA2 RAPGEF3 SNAPC3 IQCK GNAI1 UVSSA NPR2 ANKS3 CMIP FLOT1 TCP11L1 MLIP FAM135A DCAF5 TCEA2 CAMK2G MAP1A TSGA10 RIC3 ARHGAP44 DPY19L3 SYT5 FBF1 CORT ATL1 RPS6KA5 CLSTN1 SCAMP1 DACT3 ZFHX2 CCSER2 PATJ SNRNP70 CARMIL3 TAF3 LUZP1 CHADL ZMYM6 ASB13 CACNA2D1 WNK1 SLC44A5 MIGA1 POFUT3 ELAVL2 KRT222 CTNND2 GARIN5A ZNF280D RABL2B VPS26A NCKIPSD DOCK3 FRMD3 CHRNA7 RNF123 ZNF75A PDZRN4 USP5 IQCE PDE8A MAPK8 NOVA1 KIAA0586 HOGA1 CCDC102B HSF4 SPTBN4 ZFYVE26 EDNRB ANKRD18A RAB28 DIP2B LRTOMT FBXO7 SON PICK1 GNG8 CTR9 PRP4K LUC7L P4HTM NDEL1 RTN4 ADAP1 TASOR ZNF25 ZMIZ2 SYNGR3 THRB PHACTR1 KMT5B TMED8 ZNF626 CATSPERG EPS15 ZNF362 ADCYAP1 KCNA6 TLE4 EFHC1 CACNA1D ZNF562 KLHL22 TOM1L2 RAB15 NECAP1 BCKDHB KCNK10 SLC25A51 SRCIN1 PLEKHG3 FPGT-TNNI3K PLEKHA7 ZNF233 ZNF197 SREBF2 PEBP4 CHKA PRKCZ SETBP1 PAX6 PURG FOLH1 CFAP299 SEZ6 BBS9 IFT88 DCTN6 GARRE1 MORN2 PPP1R42 B4GALNT4 SECISBP2 PDZRN3 ZNF234 RNF141 COG7 TUBB2B GANC ZNF24 PTPRA ADCY2 RPP14 ZNF414 MLLT6 GNG13 CAPS KCNQ5 SGSM1 ZNF208 OGG1 CLOCK SAMD13 ZNF780A RSPH10B2 TMX4 RANBP3 NRXN2 DCDC1 ERCC6L2 FAM217B ZNF205 FXYD7 NICOL1 ZSWIM3 C2CD2 IRGQ EBF4 WDPCP PNPLA6 STARD13 NXPH1 MEGF11 PDE1C NEK10 DRC7 AKAP10 PAF1 ZNF606 CRMP1 PRKACB VXN ZFP30 ZNF599 PIK3R2 DLGAP4 DNHD1 PDXP HDAC5 ARHGEF18 COPS7A TTLL9 ANKRD29 SHF DNAJB4 TMEM74B ZNF586 TGFBR3L SOX8 NMT2 SAFB2 CACNB1 ZNF671 SLIT1 MBNL2 ALDH5A1 CTCF DOCK7 TEX46 ATP6V1H RGMA TRAF6 STX8 GJB6 ZNF133 BMAL1 CLTC L3MBTL1 WHR1 TTC21A NPEPPS JMJD7 AK5 GPR135 CDK11B ARRB1 GOLGA4 HMGN3 UBE2W SSBP3 ZFYVE27 STUB1 RNF6 TRIO CACNA2D3 KCTD13 AQP1 CSMD2 CACNA1G NCBP3 ABCD4 CDK10 ATAT1 CEP250 ASIC2 ABCA8 ZNF660 TBC1D19 ZNF518A RTN4RL1 SPOP WDR59 MADD WSCD1 IRAK1BP1 EML2 HSD11B1L GALK2 IZUMO4 APBA2 RCAN2 MAPK1 EMSY DHX38 ARHGEF33 CYP26B1 LRRC75A RTKN RBM4B ZNF221 ABHD12 LMO3 ART3 CSAD GRM2 ZNF614 PHLPP2 PDE4B CHRM4 FGF22 DOCK9 PTPRG SPIDR FBXO25 ADARB2 KLHL8 KLHL32 DDN HLCS ZNF721 FAM167A AP3D1 MTSS2 CIMAP1D BMPR1B JMJD7-PLA2G4B TMEM240 BRD9 PTGR2 KHK ZNF629 ATP5IF1 PPP1R9B MDGA2 DNAJC6 HYDIN CACNB2 GNA12 PRRT2 CYB5D1 SUN2 DDX42 NUDT3 KIF27 FAM187A PER3 ADIPOR2 TNRC6A LRTM2 DNASE1 RMDN3 SPHK2 WWOX METTL16 ATF7 SEC22C UBE3A TUBGCP6 RBFOX1 RGS6 ROBO1 PNMA2 BEST1 GALC CKMT2 TRIM13 CHRNA2 TMEM278 SRSF8 ACAP3 NACAD XPO7 DRC4 ASPDH CTBP1 MYT1L EFNB3 MPHOSPH8 ATP1A3 ANKRD12 NPHS1 GPR62 TENM4 KIF16B NELL1 CFAP70 GNAS DZANK1 TOP2B ZNF529 VPS39 DYNC1I1 RHOBTB2 ZNF793 GLS2 VAPB ARHGAP33 NOL3 SPNS2 RFX2 SMIM45 PAGR1 SPAG9 XRRA1 ZFP69B CERS4 LRRC23 HAP1 RHBDD2 SLC12A1 MNT KIDINS220 ANGEL1 PRODH TARDBP ATP8A1 SPRYD3 KTN1 EVI5 PRX NRN1 RBM5 ZCCHC17 UNC13C PHAF1 FCHSD2 ENOPH1 GOSR1 POLR2B SYNGAP1 CTXN1 PPP3CB ZNF365 POLR2M SRSF12 PELI3 INPP4A PFKM VMAC ERCC4 MORF4L1 MTIF3 TH PSD3 FBXO31 TMEM150C ZNF235 COG6 CLDN10 TRAPPC13 COPS2 CASC3 RUFY2 GALNT16 KLHDC1 SNURF GOLGA8A ZNF493 MED19 EXD2 PRRT3 JPH4 PIP5K1C TSPAN19 CHGB ZNF747 NDRG4 PRTFDC1 LMBRD2 ARHGDIG CSDC2 SPECC1 AGPAT3 RBFOX3 KLC4 TCF25 SNX1 RANBP6 NSFL1C PREPL SYNM SLC8A1 CCDC158 NEK3 RGS11 KCNA1 GIPC2 RAI1 TJP1 CDK11A ANKRD36C PUM1 RAB26 FUT8 TPRG1L NOL4 POMK AMER2 KCNH5 ZNF326 STX4 TBC1D24 TMT1A PCDH9 SH3GL3 HNRNPA1L2 FNTB CBX5 KCNN1 HMBOX1 CCSER1 TRIP11 SEC14L5 KLHL27 DNAL1 OSBP2 ZNF415 ARB2A SETD2 YWHAH FAM50B NFIB LIMK1 TBC1D20 ZNF512 RMND5A MPPED2 CLN8 GCK CLDN12 MAPK8IP3 AP1G2 HNRNPDL MSANTD1 ESF1 ZNF141 C1QL3 DNAL4 SCRT2 AGO3 DIP2C SOX5 MOCS2 NOL4L ABLIM2 EIF4G3 OLFM2 YAF2 SIRT2 PDXDC1 ATAD2B C2orf42 PRPSAP2 APBB2 RAB11FIP4 ERBIN PTMS ZNF573 MIER3 ZNF428 WDR82 TSPYL5 SMOX C17orf75 KIAA1549L ELAVL4 CNDP1 ZC2HC1C MTMR3 ZNF138 FGD4 CAMSAP3 CFL2 SCAF1 PLA2G6 SERPINA3 SH2B1 SRRM2 WDR35 DNAH17 RHOT1 SH2D6 RAB12 LNX1 LARGE1 ZNF287 PROKR2 STMN1 SH3BGR PCSK1 DENND5A PITPNA HECTD2 FAM13A NBEA PAQR4 BRD10 GPALPP1 HK1 CHD5 AEBP2 PUS7L CIMIP6 MEIS2 C17orf107 RSPH9 GNG3 CYB5R2 APBB1 ZNF446 ANKRD65 ZNF419 ABHD14A AP2B1 CCDC40 MRPL35 GATM BCR CARNS1 ADCK1 PCNT SLC22A23 FAAH CEP295 AMPH ARNT2 SPMIP6 GRID2IP SS18L1 B3GAT2 ACBD5 RWDD2A KRABD2 ULK4 ARHGEF10 DEPDC5 CACNG8 SNX15 HNRNPUL2 MTCL2 SLC35A1 RASL10A PPM1K SSBP2 ZNF350 DYNC2LI1 OMG CTNNA3 STAM DCTN2 DZIP1 ATP6V0C BSDC1 RAB22A SLX4 DROSHA MICU1 ZNF227 PSEN1 ZNF236 AMZ2 VIPAS39 FBXO10 LONP2 ZNF780B EED CELF4 KSR1 EIF4H GRM5 LMO1 BTBD2 NICN1 ANKS1A ROGDI SRR ZFP90 BBS4 CPEB3 HECW1 VPS35L DGCR6 MAU2 KCNQ2 ZNF273 SNTA1 MTCH1 PIP4K2C LRIG1 STX1B CHMP3 CLIP2 TNPO2 NOMO3 PITPNC1 MPRIP HARBI1 MRFAP1 CAMK2B MPDZ GPR75-ASB3 ADAMTS10 FRMD4B DPF1 EXTL1 JAKMIP1 TMEM67 RSF1 USP47 CPLX1 DMPK TSSK3 PPP1CB HMOX2 SEMA6B FAM171A1 CCDC25 C10orf105 ZNF594 TLN2 ZNF177 ULK2 CPNE9 RAB5B DMWD ZNF713 TK2 NAP1L4 PTPN23 POU6F1 CFAP69 FNDC5 GAREM1 SLC6A9 EXOC6B C2CD3 MYO18A PDPK1 PDZD2 MT1F SSX2IP SAMD14 SETD5 LPIN2 SLC35F4 DIRAS1 GPR75 SHISA6 SLC30A4 BEST3 EXOC1 DGLUCY HIF3A DOCK5 TTC23L COPS5 BSCL2 RAC1 TUBG2 GRIN2A SLC6A13 ITPKA EIF4ENIF1 CWC27 PHKG1 LRRD1 TOLLIP RBM6 ZNF846 ACOT8 MT1G IFT172 MYCBP2 SGSM2 PTPDC1 ZNF576 ITPK1 GNG7 SUGP1 STON1 FAM124A GABRD OSCP1 ZNF638 CARMIL1 BPTF NUMA1 MAPK8IP2 LRRC8B PARP16 DCLK1 SEC61A2 TMEM94 SLCO4A1 TGFB3 PAK5 PANK4 ZNF699 CHGA TMEM128 ASB8 DIO2 RSBN1L RAP1GDS1 SDR39U1 SUPT3H FBXL14 RABEP1 RIMS1 AVP TMEM9B CRHR1 MT1M FAM234B DRD5 SFXN5 ZNF225 EFCAB5 APOL4 RNF111 DPYSL5 LIN37 ZNF649 SGTB ANO8 GNB1 GABARAPL1 EYA1 URGCP LRRTM3 SLC12A4 PRUNE2 GDE1 CFAP74 MPL ATCAY SPTBN2 EFS MACO1 RNF157 FOXN2 ARHGAP12 NUBPL PARP6 ZMYM2 DEMA1 ZNF583 SPRYD7 MAPK11 GTF2I KAZN ZNF580 STRN3 PTPRS SLC24A4 YLPM1 HGSNAT AKAP3 TMEM130 TADA2A SPATA22 SLC22A17 GPATCH11 TNRC6B DNAH11 TAOK2 CC2D2A ZSCAN32 INO80B RAB11B ARHGAP21 FBXO42 DNAJC7 MYO9A DOP1A ATXN7L3 FAXC NELFA THTPA FRMD4A LAMP5 SLC6A15 RAB11FIP3 WIPF3 GOLM2 PDE1B TACC1 CCDC146 KIAA0319L STX12 PRPF18 KDM5A ZNF436 LRRC36 NFU1 NRIP2 MOBP ANKRD24 ODAD4 GNAO1 PHACTR3 BCL11A MTUS2 PENK CLEC16A TMEM106B AAK1 WDR37 NRIP3 AUTS2 AVL9 MTX3 HOXA4 CAPN3 EPM2AIP1 AGBL4 DHFR2 TUBB3 MLLT1 EML6 TTC17 CLSTN3 NRDE2 ABAT ZNF223 CRTC3 RNF112 GRM7 ZFR2 ZSWIM9 MON1A URGCP-MRPS24 MAP3K9 CNTFR PCLO CSMD1 ADRA1A SLC22A8 ZDHHC8 NCAM2 ALDH4A1 TRPM3 ENO2 APP FOXRED2 SLC8A3 SYNJ2BP-COX16 ZFYVE28 USF2 USP8 PCDH20 CCDC88A MBP CSRNP2 CCDC91 KCNH8 EML5 DNAH1 SLX4IP NPTXR FCSK BBS1 CGREF1 PPP2R2C RALGAPA1 CDIP1 ATP2B1 ANKRD39 STK35 SBF1 FRY SMARCA2 DTX3 SGSM3 CYB5D2 DHDDS WSB1 PPP1R12A NOMO1 TMEM222 CPT1C RASSF2 PDIA2 CDKL1 CSNK1G1 KCNS2 PEX14 SERHL2 TNKS MGAT3 HERC3 PREX2 UBE2D4 FSD1 SEZ6L2 TTC8 DNAJB5 TAFA4 SYT3 GET1 NFX1 NFIX C16orf89 COL9A3 KDM4C PTPRM MAG HEY1 CES4A BDP1 MLF2 ZFYVE9 CA7 KCTD17 ALDH6A1 KDM4B GRB10 CCDC106 ETNK1 OCIAD1 ARID4A PTPN5 ZNF596 SLC52A3 TUT4 DYRK4 DPH1 RUNDC3A CACNA1I SLC45A1 PLEKHA5 ANKRD40 EXOC2 SMIM5 UBE2QL1 CDK14 DMTN GOLGA7 PPP5C EXOC6 SLF1 ASPHD2 CEP104 IBTK EHBP1 RAPGEFL1 CDC37L1 KRABD1 RNF144A OAZ2 ENDOU YWHAQ BEND5 TERF1 LRRTM1 KCNQ4 ITFG1 ACYP2 SAXO5 RBAK-RBAKDN RAB6A ZBTB4 TRMT61B NPAS3 ZCRB1 CRNKL1 TSPAN13 PLK5 RAPGEF5 GRAMD2A CDH4 SLC6A20 AGAP2 OTOF EPHA10 MLC1 ATRN CEP68 HDGFL3 NTRK3 DNAJC17 TERF2IP DDX1 PSME3IP1 ERLN PLCH2 TMEM50B TTLL1 STX16 TRAPPC12 PDE4A ELAPOR2 SLAIN1 CYP4F11 ZNF324B C19orf12 RASGRP3 ZNF2 KLHL29 IGLON5 LRRC7 METTL4 TAOK1 MMD2 SNX14 BRSK1 G3BP2 NRXN1 PLA2G4B PIANP CSGALNACT1 ZKSCAN2 ZMAT4 HR MTMR2 MTCL1 ADM5 RPS6KL1 DRC5 ASCC1 LIMCH1 CHMP5 ZEB1 SPATA7 HMG20A ASAH2 CEP112 DHX30 MLLT10 ERI3 CCDC7 EXOC7 RNF41 ZDHHC17 PIPOX RBPJ DST WDR45B PPFIA1 RNF38 STRADA MEAF6 B4GALT2 LZTR1 VWA7 CACNA1C SCFD2 KIZ CHAT PIAS1 COL19A1 STPG1 BRD4 KANK4 CEND1 VWA1 CALCOCO1 NR1D2 ERLEC1 FAM178B ZNF214 NAV2 RAB2A KIAA1586 DEXI ZBED5 MAPK8IP1 PLCB1 TSPAN3 FGFRL1 CIMIP5 RGP1 ZNF347 GNAL DENND5B ERC1 PEG10 NIPAL3 ASPNAT DTNBP1 NRXN3 TCFL5 NRG1 SRGAP3 MRFAP1L1 RALBP1 HRH3 MBOAT2 TUBA8 ARL6IP1 SLC4A8 ADD2 NFAT5 ASB3 SLC29A4 VLDLR PPP1R21 KLHL7 CIMIP2B ZNF33A CNTNAP4 ZNF329 RAB40C PDCD7 PITPNB SGK2 NLRP1 ZNF451 PDYN KMT2B VPS35 CDK20 NSD3 MAP1LC3B ZNF44 TMEM151A FRA10AC1 TCF12 KIF19 CACNG7 ABCB1 USPL1 PRELID3A GNPTG ZNF613 CNDP2 RASGRF1 AMFR ZSWIM8 SNX32 USP33 SNCA FAM220A ABCA3 MCPH1 CFAP184 PDE6B TSEN2 LZIC ASAH2B SEMA4D SDC3 MT1A NAPB DYNLRB1 CAMKMT ZNF224 HIP1 KATNB1 APC2 NR2F1 GAL3ST3 SRRM5 EHD3 PTBP2 ERMP1 AHDC1 PRICKLE1 SCRN1 CAPS2 MINDY2 FEM1B ZNF37A NADK2 IFT27 KRIT1 LUC7L3 AP2A2 CSTF3 WNT3 ZNF565 TIGD7 KMT2D ZNF23 REEP3 NDUFAF5 CLVS1 SMARCAD1 CRELD1 DIP2A ABHD2 NETO1 PTPRD MTURN RASA1 NCOA1 ZMIZ1 PPM1B DMAC2L RAD52 FPGT ACSS1 ZNF559 GLYR1 LRRC1 FAM76A RLIG1 ZNF609 ARMH4 CNR1 NSRP1 WIPI2 CELF6 RIMKLB ZFYVE19 ABHD14A-ACY1 FDX2 NEO1 CADPS CCDC66 CALM3 SCIN RBM48 SIRT3 ZNF555 LINGO3 CABYR DMAP1 HNRNPH3 TMEM165 AP4S1 SLC38A3 CLU AKAP9 PCM1 CRYBG3 SART1 THNSL1 KIAA1328 PCGF3 TTBK2 RFX7 MINK1 UNKL UBQLN1 TSNAXIP1 SUGP2 PDE4D VSX1 KCTD7 DCT VWA3B AIFM3 RAB18 PICALM ENKUR SLC25A27 C17orf100 MINDY4 ANKRD13B ZNF507 AIRE MAST4 PMS2 DLGAP2 PPP4R3B AARS1 FAM131C DNAH9 FLYWCH1 FNBP1L SLC5A11 STXBP6 FASTKD5 ATN1 TMEM266 STAMBP GFM2 ITPR1 ZBTB8A FEZ2 MRTFB ENDOV MISFA WNK2 DRC1 PNMA8A CNGA4 GTF2H2C INSR TUBB4A TRIM3 RNF11 EXOG CCP110 PRMT8 FAT3 CALM2 ENHO CHL1 CLCN6 PPP1R12C WAC CABIN1 BCAS3 HSDL1 MPP2 KATNAL2 CCDC157 KIF6 MMACHC FAM107A GTF2IRD2B CDC50A SLC44A3 BAIAP3 MAPDA LIAT1 SAMD4B SPTBN1 MAPKBP1 PIGG SLC35E3 UNC5C ZNF155 CABP7 FAM219A SRD5A1 SMOC1 RGS12 SUGT1 R3HCC1 SLC11A2 TRMT44 KLHDC3 CAB39L FBXL16 ZNF83 DRC3 MAGI2 ZNF554 SCGB2B2 NUDCD3 BMERB1 PIGL YPEL1 EFHB NSF DET1 FRMPD2 C9orf72 ENTREP1 ZNF160 KIF2A TUBB2A FAM229A SYT17 TTLL7 PIAS2 KPNA6 SLC25A11 GDAP1L1 IL34 FKBP8 ALDOC ACTR10 AKIRIN2 PHF14 UBE2O SOX6 LHFPL4 EFCAB7 RFX3 SLC47A2 TESPA1 ANKRD6 USP34 MAPK10 FBXO41 C1orf216 PEX5 BBS10 CALCOCO2 ZC3H14 ADCY1 C6orf89 SYN2 ZNF324 CCDC144A ZNF571 MARK4 ABHD17B SYNGR1 RNF220 SLC2A13 LHFPL5 C3 PLEKHG5 NCOR1 PXK PKD1 GAS7 DNAJC12 PRKCG CAPRIN2 CPLANE1 MAP7D1 C8orf34 DLG4 PPP2R3C SHLD3 LYRM2 ZFR AFTPH ZKSCAN1 HACD3 TEX9 JMY TCAIM SCNN1D TRPV3 KIF1C AP3S2 ATP6V1E1 CELF1 TTLL5 ZNF184 CCR10 KDM1B NEBL PEX12 MARF1 PPP1R8 KANK1 PTCD2 CCDC149 UMAD1 CCZ1 RRAGD VAPA STOML1 DNM1L GPHN ZC3H13 PPP6R2 ADAD2 OTUB2 GOLM1 SOX10 TESK2 ICA1 GORASP1 BTF3L4 PRMT2 ZNF432 CNTN6 SPIRE2 TJP2 CDK5R1 CNTN4 PCDH7 ARPP21 CHRM1 LRRC40 MT1X TLE2 RXRB DGCR2 ARMC12 MED29 ANKDD1A FRS3 TMEM231 CCDC171 ZNF76 L3MBTL4 ACOT7 MLH3 TRIM23 ZNF382 ATXN10 THAP8 ZC3H7B NTN1 SMAP1 TPGS2 KCNC3 ANK3 GNB5 PRPF39 NDRG2 RIMKLA YWHAE PDE2A MYEF2 CDC14B CKAP5 SENP8 SFTPC ATP1B2 LMF1 SETMAR NISCH CLASP2 GH1 HP1BP3 DDRGK1 SLC27A1 TSC2 AREL1 VPS13C ITGB8 DNAH12 RAB1A USP31 IST1 ELFN2 CAPN7 SYT9 MAP4 AKAIN1 TESK1 CDADC1 CSTF2T PBLD ZNF853 DHX57 BTD MBD1 KBTBD11 RNF103 CILK1 NEMF SMIM29 FAM171A2 BTBD7 TIMM10B PRKAR1A HERC2 GPR3 CFAP53 ZNF318 SAFB FAM222B EME2 ZNF708 LENG8 MON1B RNF103-CHMP3 MIPOL1 STMN4 ENTREP2 MYH7B MTMR10 STRN4 NPM2 DOHH FERRY3 SERINC4 SLC1A1 RPRD1A ACYP1 VPS41 ZNF333 SELENOI CAND2 ROBO2 NCDN GPR162 CDHR1 USP42 ALOX12B FAN1 MORN4 S100PBP ST6GALNAC5 MAPT PRDM8 DNAI7 FKRP NEIL2 MGRN1 TCTA SEZ6L ZNF304 TRAK1 AP3M2 TMEM107 VPS4A TUBA1A ITPR2 APLP1 DKK3 SLC23A2 TSPOAP1 ZMYND11 TLE5 MACF1 RNF216 AKAP8L CNTN1 ZNF821 TPD52 DUSP18 PI16 SMARCC2 ASPA IFT38 TVP23C CEP290 AGTPBP1 LCORL MTERF1 AMBN RPRML ZMYND8 FAM149B1 BBS2 CRTC1 GRID1 ZNF181 SLC2A11 JKAMP BTBD10 PRPF8 ARHGAP35 KLHL25 ELMO1 GFOD2 TVP23C-CDRT4 CLPTM1 FNDC3A GAS2L1 RAB3IP TRPV1 HHATL ZNF442 ZNF284 ME3 SLC25A22 ZNF391 CLIP3 DDX19A NIPA1 POLN PITPNM3 BBOF1 ZNF19 SPESP1 SPTLC2 MOCS1 TNRC6C NFIA TRIM68 GZF1 POU6F2 SMG6 GTF2H1 SPIRE1 WDTC1 ARHGEF25 RNMT GASK1A ACOX3 CTRC PIN1 CHMP4A SAMD8 ANKRD26 WIZ TBC1D17 CBLN2 SLC35B3 SLC6A12 RFFL BTBD9 RNF8 NEURL4 CFAP206 RIPOR1 PYGM UEVLD MLLT3 TMEM151B LRPAP1 IFT43 FAM219B MAMSTR VAMP1 KIF5B C3orf18 RAB4B KIF1B SPG11 RUNDC3B WDR93 DLK2 SPAG8 ST3GAL5 WFS1 VSNL1 AMBRA1 CPEB2 INTS1 MROH8 GRIK1 OPRL1 HCN2 PDP2 ZNF500 SLC4A1AP SLC7A4 DCUN1D4 CTC1 ADCY3 EPB41L3 ARPIN-AP3S2 HEXIM2 MFN2 DGKQ GTF2F1 IFT140 SNRPN STOX1 VKORC1L1 ATP9A CFAP36 ZNF680 PDP1 FAM234A SHC2 DAAM2 ATXN3 ZNF283 HOPX DLG2 CPSF6 VEZT CMTM4 WDR19 DTNB ZNF718 CSTPP1 ZFAND4 PIK3R1 RND2 PPP2R1A C5orf22 CAMKV DNAJA1 LGI4 RDH12 IMMP1L TFEB CHD9 PPP2R5D CNP SEMA6D DOC2A MAP1B NRSN2 MTFR1L SHANK1 ZNF776 RTF1 DYNLRB2 SLC36A4 CELF5 NFS1 SPEF1 TIMM21 ANKRD17 CPNE2 USP49 MEIS3 CACNA1A C19orf44 SIRPA DCTN1 CHRNA4 PABIR1 SNPH DCTN5 TMEM8B CALB2 PTK2B BEND6 NR2C1 NDUFA3 ZNF154 TACR2 JAM2 TMEM175 NKAIN4 LYPD5 PHC1 MRPL30 DNAAF8 MORN1 ZNF665 CHURC1-FNTB PSMC1 COL20A1 ATG13 ZNF880 CLDND1 STAU2 GALNT8 EVI5L CPOX RSKR CAMK1D TPPP RAP1GAP PIK3R3 SYNJ1 FXR2 KIAA0232 LZTS1 GUF1 SUN1 MAGI1 CAMTA1 AKTIP GNE TNPO1 PRKAR1B S1PR5 CORO6 EIF3C TTC34 ZNF514 ZNF875 DSCAM TCF20 SNX13 DNAI4 TMEM42 HDHD2 B4GALNT1 DBP NF1 HTT ZNF662 UBXN6 ANKRD36 RALGAPB KLHDC2 DNAH6 CBFA2T2 GABRA2 PPARA ACO2 MOB3B ZNF610 SPAG6 ZNF566 SPATA6L RASSF8 TUB ANO3 CEP89 PGAM2 PDS5B BANP FXYD1 HIRIP3 SIRT5 TJAP1 FN3KRP MSRA ATP13A2 FZR1 SHANK2 SLC25A23 HOMER1 IRAG1 CRAMP1 SMPD3 PNISR DCAF10 PRB2 NR2C2 PHKB VPS53 DDX17 PRKG2 CRHR2 RANGAP1 FGFR3 L3MBTL2 NT5C3B ZMYND12 ZNF343 RERE FHIP1B SUPT6H INCA1 EPB41L1 MYO10 GDA TEKT1 BAIAP2 MAP2K5 EPN1 UBE4B DPP8 TUSC3 ELP3 RUNX1T1 ZNF852 DNAI1 MON2 ELMOD3 DGKZ ATP8A2 ZSCAN20 ARK2C CFAP61 FAM161B FAM227A ING4 USH1C SELENOW PAN2 PCDH15 PDK2 CHD6 TMIE PHF21A FBXO11 ZNF132 PSIP1 KDSR DPYSL2 ELMO2 EXOC3 NAGPA CREBBP ZNF30 ADGRV1 APTX CDS1 CC2D1A GPBP1 CASD1 DDHD2 ADD1 LRRC73 CPQ SORCS2 SNAP91 ZNF232 BTBD3 AFMID MAP3K12 RCBTB1 RRP8 METRN LDB3 CLHC1 CILP2 DNAAF9 ZNF772 CCDC30 ZNF528 CRH RADIL CLUL1 ZBED11 TNNI3K SYN3 MAPK7 MAP4K3 CTXN2 ZNF169 MGA GDPD5 NDRG3 CNIH2 ZNF174 MICALL2 USP48 SLC48A1 MYO5A ELP4 TP53BP1 GRIP2 MTRR SPECC1L VPS50 ABHD17A SRI NLGN2 CIDEA ALMS1 DEAF1 OSBPL2 STON1-GTF2A1L UBA3 CFAP52 PEX1 MADCAM1 ADGRL3 DAAM1 VPS9D1 BRSK2 CCZ1B EFCAB6 AP5M1 ZNF135 DMTF1 MAN1C1 ITIH2 GNA11 NPRL3 TVP23A LRRC8D KIF21A SPATA31F3 LRATD1 ABHD12B GOLGA8B MAN2A2 BRPF3 VWA3A SLC9A5 CFAP90 CAMKK1 FOXK1 ADGRL1 ZKSCAN3 MPI C2CD4C LIPT1 ADCYAP1R1 REEP1 CCNY HID1 RHBDL1 RNF169 ZNF264 SLC25A16 CCDC175 PIAS4 C9orf85 TMEM91 ZDHHC20 SENP6 GHRHR OPN4 ZNF789 NINJ2 POLR2F STMN3 ZNF540 ZNF527 DVL1 AHSA1 LDLRAD4 CREB5 GID4 ZFP3 DAB1 SORBS1 HAGH ANKIB1 GIT1 LCOR ASPHD1 POLR2I TBC1D15 NTRK2 ATG4C MACROD2 ZHX3 PAFAH1B1 POLK CTNNA2 YIPF7 SLMAP CDS2 TEF ISLR2 PDE9A DNAAF19 GPRC5B SLC25A40 LLGL1 ZNF615 LZTFL1 SHD PRORP CRK DNAJC28 LZTS3 MAP2K4 NEIL1 SLC14A1 HABP4 MMP16 DEPP1 ARL17A GHITM ATXN1 ZNF709 NEDD4L GRK4 NECAB3 HDAC11 MATCAP1 ZNF429 LKAAEAR1 TRAPPC6B C19orf47 GALNT15 SLC13A5 IFTAP KCNIP4 PAQR3 DDX24 DTNA ZNF112 CELSR3 GKAP1 PRDM2 PACRGL GGT7 TTC28 SGIP1 AP1B1 FTO ANKFY1 TBC1D14 DLGAP1

Column: mmc8.xlsx-Supplementary_Table_9c-Supplementary_Table_9c_List_of_BSG_among_CNV-affected_genes_CNVgenes_for_NDD_that_were_identified_by_SNATCNV
Caption: Supplementary data 8
Genes (222): CEP19 PIGZ MOSMO HERC2 SEPTIN2 LDB3 ACOT7 NAXD DPH1 PPARA NEIL2 KIF1A CHRNA7 KIF1B FARP2 SNCG GRID1 PRXL2A GABRD TPRG1L NIPA1 PMP22 SLC45A1 BCR DCUN1D2 CDK11A GNAZ MED9 ARHGEF7 RERE UVSSA ZNF287 SULT4A1 DYNLT2B OTUD7A BCL9 LIMK1 PANX2 GABRB3 UBB RSPH14 CLIP2 LZTR1 PPP1R7 NRXN1 CHD5 MARF1 CDHR1 SPATA22 DNAJC24 MPPED1 PPP6R2 ATP4B TLCD3B OTOS RTL6 METTL16 ABR MAPK11 GABRG3 MAPK1 ATG4B GABRA5 ALKBH5 DRC3 XKR6 ANKRD65 MAPT OPN4 DVL1 MCF2L RABL2B SCNN1D DYDC2 TAOK2 SGSM2 BOK PITPNA TNKS MTMR10 HIRIP3 KLHL22 NSMF STX1A TUBGCP6 TTC19 CRHR1 UBE3A DLG1 MORN1 EIF4H MLC1 PRRT2 PRODH MNT DGCR2 TMEM278 ARL14EP YPEL1 MAPK8IP2 GHITM MKRN3 DCDC1 KCTD13 TRPV1 SH2B1 FLCN PANK4 PRKCZ ZDHHC8 NCOR1 VPS37D APBA2 PEX26 SNRPN AJAP1 PI4KA KANSL1 SEPTIN5 STK25 CDK11B UBE4B PNPLA7 TRPV3 LLGL1 SLC7A4 DENND6B NELFA GNB1 MSRA ACAP3 PER3 AIFM3 BMERB1 MPPED2 CRK FGFR3 TMEM240 MTMR9 NDN CEP104 CACNA1B DGCR6 RGR PEX10 TVP23C-CDRT4 CAPN10 ATXN10 RTN4RL1 VWA1 CAMTA1 SELENOO PLCH2 LRRC74B MPRIP ATP11A CCSER2 SRR ACVR2A MTERF4 VWA3A ASPA RAB36 BDH1 SNURF TOM1L2 IRS2 UQCRC2 NICOL1 CLSTN1 THAP4 LINC02210-CRHR1 UBXN7 ASPNAT TAFA5 FMO5 CROCC2 EFCAB6 UPF3A MBD5 GID4 MAPK3 NRG3 TUBA8 SENP5 IMMP1L SEZ6L2 SHANK3 SHISAL1 PAFAH1B1 ORC4 YWHAE FBXO45 RTN4R MYO16 SBF1 CFAP74 PNPLA5 PIGL KCNA4 KLF13 TTC34 FAN1 PLEKHG5 CCDC144A ELP4 NDUFA10 TVP23C ENTREP2 MPV17L SMG6 YPEL3 DOC2A PRPF8 ASPHD1 ING5 TTLL1 RAI1 ZNF624 NPIPB5 LZIC FAM167A

Column: mmc8.xlsx-Supplementary_Table_9c-Unnamed_7
Caption: Supplementary data 8
Genes (224): PLEKHG5 DPH1 TADA2A SNRPN PIGL MPPED1 CRHR1 ACOT7 TTC34 AIFM3 SPATA22 PAGR1 SNURF UBE3A FARP2 VPS37D CDK11A VWA1 FBXO45 MYO16 XKR6 NDN MPV17L YPEL1 DYDC2 DCAF5 NCOR1 PRODH RTL6 SHANK3 GNB1 MORN1 UQCRC2 SEZ6L2 NRG3 DGCR6 NPIPB5 BDH1 TNKS ACAP3 TAOK2 DOC2A PRXL2A PLCH2 ZNF287 CLSTN1 DRC3 TUBA8 MSRA LZIC NIPA1 DCUN1D2 EFCAB6 PNPLA5 GABRA5 SGSM2 KLHL22 SH2B1 PANX2 DCDC1 NICOL1 BCR TUBGCP5 KIF1B TMEM240 PRKCZ PEX10 ORC4 MAPK11 RGR HERC2 GHITM MNT FAN1 KCNA4 FMO5 KCTD13 ENTREP2 GABRB3 PITPNA MAPK1 RSPH14 ATG4B ANKRD65 ELP4 DNAJC24 CHD5 TTLL1 MTMR9 BMERB1 TVP23C-CDRT4 GNAZ TRPV1 KIF1A BOK OTUD7A SLC45A1 PPP1R7 TLCD3B MPPED2 MBD5 GABRD KLF13 ACVR2A ABR CRK DYNLT2B YWHAE UBB CEP104 PMP22 ASPNAT SNCG UPF3A CLIP2 SULT4A1 PEX26 LZTR1 MAPK8IP2 ING5 ALKBH5 SMG6 GRID1 SBF1 MLC1 SHISAL1 IMMP1L DVL1 PPARA STX1A AJAP1 APBA2 SYNRG SENP5 STK25 UBXN7 ATXN10 RAI1 NEIL2 GTF2I ATP4B DENND6B MED9 YPEL3 SCNN1D ASPA GID4 CDHR1 PRRT2 MOSMO GABRG3 HIRIP3 UBE4B CAMTA1 NBPF12 PPP6R2 TOM1L2 MAPT PAFAH1B1 CACNA1B ZDHHC8 RTN4RL1 MTMR10 UVSSA BCL9 TMEM278 NRXN1 NAXD CCDC144A SLC7A4 SELENOO DLG1 MTERF4 DGCR2 RERE CAPN10 LIMK1 TUBGCP6 MCF2L TTC19 CFAP74 ARL14EP ARHGEF7 PI4KA MAPK3 PANK4 MKRN3 PER3 OPN4 CEP19 LLGL1 NSMF LDB3 FLCN ZNF624 CCSER2 RABL2B RTN4R ASPHD1 MARF1 FAM167A MPRIP EIF4H PRPF8 RAB36 PNPLA7 CHRNA7 NDUFA10 OTOS ATP11A TVP23C TPRG1L SRR TAFA5 FGFR3 PIGZ THAP4 KANSL1 TRPV3 METTL16 IRS2 NELFA CDK11B VWA3A

Column: mmc8.xlsx-Supplementary_Table_9d-Supplementary_Table_9d_List_of_BSG_among_CNV-affected_genes_CNVgenes_for_NDD_that_were_identified_by_CoNVaQ
Caption: Supplementary data 8
Genes (1342): RALYL ZMAT4 GAREM1 CLUL1 PRIMPOL RNF112 SMIM11 PAFAH1B1 NPDC1 C16orf89 MICU3 PTPN9 RTP5 ASTN2 KRAS CLDN10 IMMP1L VAMP1 FN3K GBA2 NTNG2 FBXL18 ATP6V1E1 SH3BGR JAKMIP3 ETNK1 PHLPP1 RHBDL1 ACOT7 CAND2 FMO5 C18orf32 NELFA ATP6V0C PDIA2 GPALPP1 DMTN ARK2C KBTBD7 FBXO45 RNF152 DGCR6 FER1L5 GDPD1 PAOX RAB36 ZBTB18 TCAF1 KIFC2 KCTD4 LIAT1 GRP STK32C DNASE1 NOMO3 CAMSAP1 EPN2 TMEM94 CROCC2 MYO9A RNF144A FAM149A KANK1 RNMT NEIL1 BCL11A CDH19 SARAF DNAJB5 SPEM1 ZBTB26 CNTN6 SYNJ1 TPRG1L LMNTD1 TAFA4 ACBD7 PPM1B ANKRD45 SLC7A4 PEX11B PEBP4 ENDOV MERTK LMTK1 BRD9 AGAP1 OLIG1 PPP6C ZNF615 RFX1 CRYZL1 TNKS SIMC1 PHF10 C2orf80 MEX3C PLPBP RANBP6 PVALEF CHRNA2 TVP23C-CDRT4 ATPSCKMT OR7A5 DVL1 KNDC1 UVSSA SLC4A10 PAX6 PRRT3 CPLX4 ZNF697 DYNC2I1 JPH3 EFCAB6 KYAT1 BCL9 FBXL3 FAM220A KCTD13 PEX26 IFT54 MARF1 CORT RGR SPECC1 GNAL SENP8 FRMD4A NAGPA POLR2J2 ZNF613 CCDC171 FGF20 RABL2B PLCH2 ADRA1A STAM ZNF154 STKLD1 FAM124A MTUS1 STOML1 DNAJA1 PRKN NARS1 METTL16 ANKRD39 HSPA1A PRCD INTS10 APBA1 SHANK3 LZIC ABL1 KIAA1958 DLG2 LUC7L SHISAL1 TSC1 LRRC75A HSPA1B MEF2C MYT1L TUBB2B STUB1 ZNF396 C11orf65 ALMS1 PPARA ZNF432 MORN1 IGSF9B MPPED2 CALN1 PTPRM LMBR1 NMT2 SLX4 PPP2R2D SLC35D4 ZNF236 TPPP CLCN6 MT1F DCTN6 TRAPPC9 MTERF4 LCMT1 SLC45A4 EDNRB SLCO1A2 TARS3 ING4 PDHX OLFM1 CSMD1 EPCIP MBD1 FZD3 MARCHF6 CAPN10 KIF5C MAPK7 TXNL1 TRIM65 SLC47A1 FGF14 CPNE9 SLC22A23 GPR21 MEF2A NTM CCDC146 GALNT17 MAPK3 COG7 ADAMTS13 BIVM-ERCC5 IPPK PPP6R2 CRBN RC3H2 ADD1 CHD5 TPGS2 CNDP2 CCSER1 UBE2O TRMT9B GRK4 NFIB NCS1 TMEM240 HS6ST3 RPRD1A ING5 OTOS ARHGAP39 GPHN CALY SLC25A11 CFAP99 SLC35A5 GLYR1 GABBR2 CAMKK1 FBXO44 SLC27A4 DYNLT2B CIMAP1D MARK4 POLB UBE4B ADAMTS8 AQP4 STK25 SATB2 CC2D1A NSMF MFN2 FAM219B RAB11FIP4 PIK3C3 SLC5A11 ZSCAN32 ENTPD2 GGA3 PDE9A CPLX3 DLEU7 DGKQ ZNF212 PPP1R7 JAM3 CACNB2 PNISR CTNNA3 GRIN1 TRIM44 PCDH15 NPM2 HMSD UPF3A DPH1 TUBB2A CHRM3 NCAM2 FN3KRP THYN1 SORCS2 FBXO36 ANKRD65 TOM1L2 ANKRD18A B4GALT6 SLC1A2 PNMA2 USP22 CSTF3 ROGDI LDLRAD3 TBC1D24 PRKCB RALBP1 DIP2C VPS26B PCP4 TMTC4 USP31 PAQR4 VWA3A SETD5 SELENOO GNE CAMTA1 PNOC PNMT WSCD1 LTN1 RTN4R CFAP90 ANKS3 CAMK1D CFAP46 SCCPDH ZNF717 SLITRK1 PRKACA TTLL1 ADCYAP1 PTPRN2 ADGRL1 LRRC63 KDM5A SLCO1C1 DOCK5 ORC4 BDH1 HLCS FGFR3 CCDC183 AKNAD1 MAPRE2 FGF12 LIN7C C2CD5 SUGT1 CDK11B ERMP1 ZNF532 CPLANE1 MRO TAFA5 WDR70 RORB PCNT PCM1 OGG1 NBEA ERC1 CRMP1 ELAVL2 CDR2L YWHAE SPMIP6 PNPLA7 PGAP4 HR PTPDC1 MKRN3 PRPSAP2 SPNS2 UNC5A FBXO10 GNPTG ADIPOR2 TARDBP LIG4 UBE2V2 ZCCHC14 RNF208 ZDHHC2 TCP11L1 NAA60 PRR5L JAKMIP1 KIF1B POMK LDB3 NCBP3 SAMTOR ZC3H8 FAN1 DNM1 NDFIP2 ARID3C ZNF548 NME7 GNAZ FLCN TCF4 RIT2 ISLR2 ASXL3 SLC41A3 SEPTIN5 SPRY2 SLC6A11 STRBP MPRIP ZNF528 TUSC3 LRRC74B TSNARE1 NLGN1 OPN4 CCDC191 FOXJ1 PSD3 WIPI2 MNT PRP4K USP42 CDH7 DNAI7 CDH9 PIGG LSAMP ADGRA1 ZNF174 CCDC127 VPS37D MLLT3 GET1 SH3GLB2 KDM4C FNTA CFAP96 MTMR9 FAM50B HMOX2 ATP2B2 MAPK8 STOX2 GRID1 TIMM21 FBXL16 COPS8 EVA1C EME2 TM9SF2 DPP6 SNAPC3 FAM167A CELF6 GNRH1 CAB39L ATXN10 DRC3 DNAH9 MCF2L NKX6-2 GPRIN1 ARID1B HES6 GARNL3 ARHGAP32 MBP ENOX1 ANKRD36 USP40 ZNF17 MGRN1 CNTFR PRPF18 MICAL3 TMEM121B SFTPC MRFAP1 RGS12 ABHD10 ARL17A SOCS6 PTGDS NEFM GRIK1 KBTBD11 POLN MPPED1 HS3ST4 ZNF782 PKD1 ERLN CYP4V2 CEP170 ZNF75A ABCA2 CLSTN1 SLC20A2 ADARB2 PER3 PRPF8 ATP1B1 DSCAM SMARCA2 MAP1LC3B ZNF596 SMIM18 NRXN1 KMT2C CCDC40 ABHD17B WNK2 PRB2 DIP2A UBE3A IMPACT ZNF841 RABGAP1 TMTC2 RUSC2 FAM240C KCNT1 FAM161A NFIX ZNF626 DCC ING2 PCCA CHL1 LINC02210-CRHR1 CDH20 RNF38 TDRD3 PI4KA INSYN2A WHR1 GABRD FBXO31 PTGR3 BOK LHFPL4 DNM3 WDR7 C9orf72 FAM219A ATP6V1A GRIN3A NEO1 DRC11 SH2B1 ZNF721 LCN12 DLG4 ZNF24 CRAT AKAP10 KPNA3 MDGA2 LRRC27 MPI STMN4 PITPNA ZNF577 ZC3H6 FAM234A CCDC102B ZNF425 TBC1D20 DNAH17 FBXO3 PDE4D NACC2 SPATA6 CLN8 BRINP1 SOX8 SH3GL2 RAI1 INPP5A RADIL CDC37L1 LINC02798 PIGZ APCDD1 FBXO16 SLC25A51 TMEM266 PHF21A SLC29A4 LIMK1 NCOR1 GPR107 BAIAP2 DLG1 TMEM8B TRUB2 GTF2IRD2B FOCAD PRR18 FAM81A CDK11A DLGAP2 TMEM235 RHBDD2 EPB41L3 PRELID3A ACER2 CFAP184 FBXO15 PCDH9 SNCG MGAT4C EXOC3 ARHGEF10 KIAA1549L ZNF264 SLC39A11 PANK4 PPP1R26 POFUT3 DYDC2 RABL6 GAS7 DOCK1 CRAMP1 KCNJ6 GNB1 PPP2CB ZNF517 ZNF25 ATP11A INCA1 PLEKHA5 SLC25A4 RERE PCSK6 SLITRK5 PRODH SNX19 TNRC6A ASPHD1 PRXL2A SHISA6 NPTN PREPL ZNF614 EIF4H TTC3 DENND6B RGS7 FBF1 ANKRD30B TRPV3 MSANTD1 CYP2E1 EXOC2 C17orf114 C6orf120 TSTD2 DCTN5 PPP2R2C RTL6 HSPA13 C19orf44 KATNIP ZNF772 RBM26 TJP1 TMEM231 MGAT5B LINGO1 CADPS NANOS3 TMEM271 ZNF692 WFS1 YPEL2 PNPLA5 LRPAP1 SPAG8 ARL14EP ADGRB1 RIMBP2 PTK2B POU3F2 LZTS1 KLHL9 YWHAG CLU CTNND2 SCN2A TBC1D13 VPS53 SDCCAG8 SPRYD7 CFAP74 DNAJC28 BRD10 SEC14L5 R3HCC1 SCARA3 PRMT2 AFMID OMG TSHZ1 CBR1 GNG13 ANKRD29 SRRM2 RNF216 SYCE1 ZNF287 TAOK2 CEPT1 TAGLN3 ZNF169 NDUFA10 PIEZO2 C2CD2 DLGAP1 HIRIP3 CHODL FAXC ZBTB44 LOC730098 TAFA1 STX1A LRRC24 CSGALNACT1 CREBBP RGP1 MRFAP1L1 BBLN LPIN2 CATSPERE SCAMP5 ZNF346 BRWD1 TSC2 DPYSL2 BRD4 SEC11C GABRG3 FAM120B AFDN TRIM17 ABCA3 ZNF347 TTC19 LDLRAD4 C1QL3 BAG4 NOL4 ZFYVE28 LRRC8A NOMO1 NDN UNC13B ZNF397 TUBGCP6 CNDP1 MOB3B MAPK8IP3 CTBP1 KAT6A PTPRD WDR37 TRMT1L SLAIN1 NKAIN2 TEFM ZNF629 NF1 TBR1 RAB12 ZNF836 ZMYM2 MAPT ACAD8 NAXD ARL10 CELF4 UNKL DNAJC24 CD200 ZDHHC21 ZNF398 BANP AUTS2 PMS2 ABR BAIAP3 TBC1D14 RAMP1 UBE2QL1 MBNL2 MGA AGBL4 SPATA4 CDHR1 KDSR EXTL3 IRS2 RBAK-RBAKDN CLIP2 ZNF519 GOLGA7 SLC45A1 PMP22 ZNF333 ARHGDIG TLCD3B PHF2 PEX14 FAM32A GALNT11 TEKT1 HDHD2 UQCRC2 SSPN GABRB3 CTIF TCP10L TESK1 ZBTB6 ANO3 CYP4F11 THAP4 SYNGR3 TSPAN13 ENTREP2 WNK1 PITPNM3 BLZF1 SYT4 GDA ELP4 LGI3 CEP104 KANSL1 HIP1 MTRR XKR6 PDE6B B3GAT1 SHANK2 LZTR1 CCDC25 SPIRE1 KLF13 GPC5 BHLHE41 ST8SIA5 CHRNA7 ZDHHC23 ZNF461 RELCH MYO16 ASRGL1 PLD5 PIANP APBA2 TRPM3 MPDZ CIMIP2B AKAIN1 GK5 SEPTIN2 OR2L13 DIPK1C KIAA1586 RTN4RL1 LCNL1 CFAP53 SMIM5 POLI AKAP8L UBB LLGL1 DCUN1D2 CDIP1 MAPK1 RAD52 SENP5 SPTLC1 ITPR1 SLC14A1 AJAP1 FBXL4 MAPK11 MTCL1 SON SETD4 GALR1 C9orf85 AGPAT3 SPATA6L NPB NRG3 PCGF3 TMEM278 ZNF610 HTR1E WWOX ZNF616 SLC47A2 RALGDS NEIL2 PIGL MAP2K4 MINK1 JAM2 NPRL3 EML1 SOD1 L3MBTL4 KIAA1328 SOX21 SNX30 SLC1A1 FBXO2 GRAMD2A ADGRD2 FLYWCH1 KIAA0232 ATP4B SCNN1D TMEM50B FAM171A1 SNTG1 SLC39A12 ASPNAT KIAA1191 EPG5 NSG1 PRKG2 NRIP2 HEMK2 ZSCAN30 LONRF1 ACY3 PCDH17 RSPH1 NPC1 LRP2BP CHAT EHBP1 ZNF771 PACS2 ASPA TIGD7 NSD3 CFAP299 HMBOX1 FRMPD1 BRD3 ADCY2 RAB26 TMOD1 FBXL7 TRAF6 XPO7 COX20 CDC14B KIF1A MCHR2 SRR RAB11FIP3 ZNF83 ZNF510 ULK3 HABP4 MPV17L BCL2L13 TTC34 HID1 RRAGA PIAS2 KLHL22 DENND1A SRD5A1 WBP2 CRELD1 CCDC181 KCNA4 LMF1 PSIP1 KATNAL2 RNF157 NETO1 KCTD1 RBM11 PRDM8 CACNA1C ATXN1 PDE4DIP MSRA NICOL1 PDE10A SYNM UFSP2 PCDH8 DTNA SULT4A1 CACNG3 PRRT2 SMG6 KIF13B FHIT RAB40C BIVM MIB1 ALDH1L1 KLHL1 GLB1L3 SIPA1L2 UPP2 DCAF10 ZNF790 DTNBP1 ARGLU1 MCPH1 SNURF ZMYND11 OGDHL KIF1C DNAJB1 LINS1 TMEM254 BMERB1 KCTD2 CCSER2 ARHGAP44 TRIM13 WDR17 C21orf91 AP3M2 CASKIN1 ANO8 APTX NLGN2 SPIDR SLC25A18 ETFRF1 MPC1 RAC1 PDZD2 CHMP2B IFTAP LINGO2 PRR7 ZNF718 C10orf90 ZNF783 VLDLR PDXDC1 NPTX1 QKI ZNF862 RPS6KA2 SLC13A5 DCDC1 SEC61A2 OTUD7A ZNF345 RBFOX1 GRID2IP ANKFY1 GALC ZEB2 ULK2 EIF3C AIFM3 CRHR1 SETBP1 FNBP1 ACAP3 CBLN2 RNF170 HTT DGCR2 NXPH1 ADAM28 SLC6A12 CCDC180 EPS15L1 DZIP1 WDR45B AMPH VAPA MTMR10 CAMTA2 MMUT ZKSCAN2 TMEM17 TVP23C SS18 HERC2 RAB40B MINDY3 TNRC6C GLS FNDC3A TACC1 QTMAN DNAJB6 DUSP26 FMN2 ASB13 GABRA5 TIAM1 ATG4B IFT38 RASSF8 SBF1 ANKRD12 MPHOSPH6 DPYSL4 TRAPPC11 FBXL14 MTOR INSYN1 ZNF549 HACE1 BBS4 TMEM128 CCDC110 CCDC144A MED9 LRTM2 PACRG XPA LRRC4C NIPA1 NPR2 NRN1 DDHD2 ZNF567 PTPRT METRN RGS11 STARD7 ZDHHC8 ACVR2A ZNF451 ZNF500 HAGH ADAMTS17 HSPA1L PHF24 CRK CEP19 SOX5 SIAH3 HOOK3 ZNF350 CFAP44 SNCB MMD2 ZFP37 SORBS2 FOXK1 GJB6 PLAAT1 ZFTRAF1 YPEL3 GRAMD1C NALF1 WIZ MT1G SGCZ GSG1L MLC1 PRDM10 DOC2A LYSMD4 ATP13A4 ZNF141 ZNF853 MBD5 ITIH2 DCT MT1X FRMPD2 FAM178B EXOC7 NAPG TRMT10B NFX1 ZER1 GABPA ROPN1L MTMR7 RSPH14 UBXN7 PTK2 CHMP5 AIRE MADCAM1 ZNF34 GLUD1 ZBTB20 RHOBTB2 RBFOX3 GPSM1 SLC8A1 COQ4 KBTBD6 RNF20 FARP2 USP34 SLC6A13 HTR5A SPECC1L MYORG ZNF205 SNRPN RFX3 GHITM DNAH5 ZNF624 DOK6 SUCLA2 BBOX1 GFRA2 INIP ZNF70 APP ENHO FGFRL1 NDRG2 INF2 PRKCZ DBN1 FBXO25 HGSNAT CABIN1 CPLX1 NALCN MOSMO SRRM3 CABLES1 SNX25 RBM33 SEZ6L2 TUBA8 AKT3 ZNF883 NINJ2 METTL4 BCR SLC2A11 C6orf118 ELP3 PPP2R2A C17orf107 DNAI1 MACROD2 WASF1 OLIG2 IFT140 WBP4 MAPK8IP2 OSBPL1A MYCBP2 SPTAN1 DNAAF8 ENPP6 ALKBH5 ANKRD23 OPCML PDPK1 TRPV1 ZNF649 GAP43 TMEM175 DOCK9 ARHGEF7 SLC25A25 KIFAP3 SPATA31F3 ZNF737 ST8SIA3 NEURL4 CNST CACNA1B CHRNB3 EIF4E1B CNTN4 IFT22 VAMP4 PURG ATP7B RAP2A SGSM2 KCNJ12 ZNF248 ST8SIA1 GID4 RCBTB1 TRIO ITSN1 SLC24A2 PANX2 PARP6 BCO2 CIAO3 YPEL1 PHYHIP PEX10 VWA1 MAPKBP1 EXD3 ERCC6L2 SPAG16 DISP3 UBALD1 VN1R1 TNK2 NEDD4L ZC3H13 CACNA1A BRD3OS SPATA22 NPIPB5 RTTN GTF2F2 TMEM121 GPSM2 MAPK4 S100B GPM6A CRYL1 ZNF484 PLEKHG5 ITPR2 CIDEA GLIS3 UBE2K UNC5D
